Paper: PMC5498047 (part 2 of 2)
Source: Rummagene, which extracts columns of genes from supplementary tables. Genes are given as human symbols even where the study used another organism, and not in the table's order.

Column: pone.0180418.s020.xlsx-Sheet2-BCO1
Caption: gene were summed up. We then ranked the sums of the function-altered gene candidates (**S12 Table**)  Sum of the PROVEAN scores.(XLSX)  Click here for additional data file
Genes (2116): ADGRF5, MAP7D1, LCOR, PROM2, WDR35, CENPE, ELK4, GGNBP2, RNF130, MTF1, DTWD1, FAM227A, GMNN, KIF24, AIP, EXOC1, CABCOCO1, FOXP4, ATR, SERGEF, CNPPD1, TNFRSF9, SLC45A2, MADD, GPATCH3, ZNF703, NDP, LRRC32, SPATA19, TMED4, MKKS, LMCD1, EXPH5, CLPX, HOGA1, CKAP5, EFCAB14, BRS3, VGF, SLC51A, TEX15, LRRC30, NSUN6, NOM1, AUP1, RAD21L1, GSAP, RAD54L, ANKIB1, TTC3, FHIP1A, TRIM7, WHAMM, CNTRL, ACKR1, ZNF407, SND1, SERINC5, SLC2A8, ZCCHC3, MTMR10, CSDC2, SEC16A, ARHGAP25, ATXN7L1, HEATR3, PRDX3, NGDN, METTL18, NAALADL2, MRPL39, VCPKMT, C1D, RFX7, SMARCAL1, POFUT4, BACH2, ARSA, AIRE, RTN4RL1, SKIL, OCA2, BDP1, ZIC4, ZBTB9, HYKK, MYLK4, ASPN, NSRP1, OR4K2, E2F1, TRIP13, MORC3, UBR5, TPBG, SH3PXD2A, MTBP, TM7SF3, KLHL38, GOLIM4, ISLR, PCNT, PGAP4, NUDT17, HSF2BP, RAB38, CROT, CTSO, SHD, ZFYVE26, FADS6, NUP205, GPRC5D, CRYBG3, SLC35F6, SLC25A34, NXPH3, CMPK2, BCAS2, ASXL3, CRYM, WDR11, UBA5, NYAP1, TEX10, BCLAF1, EGR1, REL, SOWAHB, SNRPD2, MXD3, GPR176, LTV1, CAPS2, LMOD3, NME8, PTTG1, STON2, ATXN7, MSLN, FBXL18, NOB1, SPPL2B, KIAA1614, CABLES1, PLEKHA7, ADRA1A, CDCA3, ZMYND8, SACK1F, RIMS3, DNALI1, SUPT7L, CHST2, ZNF281, AK7, PURG, C14orf93, GAB2, SBSN, NAGPA, HACD3, DMRTA1, ZBTB40, RELL1, AEN, NSMAF, ASXL2, CA7, PLEKHA8, CRBN, VPS72, SLC35B3, IFNAR1, RNF5, PHF3, EXOC8, MAML3, TOM1L1, CEP97, RPL7A, GNPTG, GDPD3, RAVER2, SNAPC2, ZNF462, CDK5RAP2, MYRIP, ZNF512, ATG13, CCDC25, ALKBH3, LRRC34, TEPSIN, MKRN2OS, PDLIM3, HPS1, C8B, SLC35B4, PORCN, DIPK1C, SLTM, IER2, ACP5, NDRG1, PSMB4, WDR41, GPR155, SPATA46, DDX55, TMEM239, CLTA, HTR1D, UNC13D, NCAPG2, IL21R, GEMIN4, KCNK10, EFCAB11, EEF2K, GGH, ECHDC3, KANSL3, PRPH, FYCO1, NHERF4, IMPG2, ITGB1BP2, JAML, BFSP2, HSF4, EFNB1, FSTL1, PLPPR5, SDF2, UBE3C, ANKRD16, RASSF10, TMUB1, DCLRE1B, RRP9, GSS, ZBTB3, TRIP11, REV3L, RB1, TRANK1, MKS1, CYP27B1, TUT1, B3GNT4, CALR, CLCN7, BCAP31, CHDH, PRPH2, TXN2, STOX1, TM6SF2, COX10, NOP9, POLA1, NDUFB11, FOXM1, ZNF821, STAR, TUBD1, SLC30A7, FAXC, RNF180, AGXT2, DHRS7C, AGA, RNF32, HSD17B12, ANXA6, EMID1, NR2E3, CTC1, NEDD9, ZFYVE1, MEX3C, KGD4, PIGV, PKP2, GPR152, C1QBP, ZNRD2, P4HA3, NELFA, ITPRIPL1, HMGCR, TET1, SCARA3, OCLN, TMEM233, WDR36, ERCC6, TBC1D19, BCL9, GAREM2, RUBCNL, FRMPD1, DTX2, POMT2, POMT1, PEX11G, GPR180, PGGT1B, SLC10A6, WDTC1, CRYBA1, KLF6, CDC6, SERPINI1, POLG, ADAR, PNOC, ETAA1, SLC50A1, PIGU, SERTAD1, HINT2, SMPD4, HM13, SACK1B, SLC25A40, PICK1, KRT40, TPP1, MNMIP1, FARSA, TMEM68, G6PC3, DIPK2B, TTF2, TPK1, GGT7, ACP2, LRRC55, YJU2, EPN3, SEC62, CALB2, ENDOD1, LIFR, EPHX4, INSYN2B, MDC1, NXPE3, CCDC60, CFAP45, MBP, DCAF5, VWA8, DSTYK, KLK13, HS3ST6, TBX20, UTP6, FGGY, NCSTN, NWD1, CLCC1, SIGLEC1, ZCCHC17, NFS1, SLC35C1, U2SURP, FAM169A, C10orf90, FNDC11, TRPS1, LHX6, UQCRFS1, FAM124A, SOCS7, MOSPD2, LAG3, IQCB1, RNF139, SFTPC, DYNC2I2, ENKUR, OAT, PIK3CG, ATF6B, PEX12, TSPAN1, SMCR8, EIF2B4, JCAD, PIKFYVE, RBM26, NIFK, PEX6, SLAMF8, ABCB6, SUSD6, TMC8, C7, ADGRG2, GFRA1, BYSL, GLYCTK, TOR1A, WHRN, NEMF, NEMP1, PXN, FKBP14, GABPB2, PPP1R1C, RNPC3, ZNF213, PRR16, KCNF1, POLQ, PSMB9, DCT, POU2AF2, PPP4R2, OXSM, WDR46, KCNK2, TUBGCP2, CPLX3, SPATS2L, GP6, LTBR, CD74, AHDC1, CDCP1, BPGM, HAUS4, CLMP, NIPBL, TTK, RABEPK, ARCN1, ENO4, CUEDC1, NDC80, NEU1, RNASEH2B, BLM, TRUB2, SEC22C, SYT17, TMEM17, IRAG1, HPGD, HAUS3, ATF4, CIBAR2, TBC1D24, DNAJC4, EDRF1, RABEP2, ALG11, IFT57, SPAG17, PCARE, SCP2, RRBP1, NWD2, ZDHHC24, TANGO6, TMEM50B, NSFL1C, MLF2, FOCAD, EIF3A, ZKSCAN5, BMP15, NISCH, CCDC18, NF1, MN1, LRRC18, HUWE1, APOA4, PLA2G6, IL12RB2, MIGA2, BCORL1, AFF3, AATF, TMEM218, LRRC49, NAGA, TGFBRAP1, PDCD11, TSPAN12, FAM135A, MRPS34, XIAP, FBF1, RAB11FIP3, RASL12, CD68, TECPR2, NUDT2, FRS3, NXPH1, FAM234B, CAMKV, NLRX1, SIRT7, RTTN, GCM1, RASSF5, NYNRIN, HROB, GPR75, NBAS, RAI1, CCDC28A, MTTP, METTL6, VCAN, BCKDK, PHF7, HBS1L, GALNS, SAAL1, UBXN4, CCDC57, PARP2, IP6K2, C19orf25, TXLNB, RAB27A, UTP23, SRBD1, ANKRD33B, SAMTOR, CCDC136, RIF1, ORC4, HIF1AN, CALHM1, ZC3H14, SLC30A10, PALD1, ZDHHC12, VCPIP1, BMP2K, MLANA, HAUS5, TBXAS1, DLAT, DNAJC13, BNIP2, ARFGEF3, HECTD4, E2F7, CCR4, PIR, ZNF653, CCDC92, ZNF385B, AMT, DDIT4, C3orf70, CNST, RBM43, OR2B11, ECM2, TERB1, MARCHF8, MRPL28, DNAJC18, ENPP4, EGFL6, FANCA, BMPER, NNT, GMDS, RSF1, SLC26A9, FRMPD4, IHH, CALN1, GZF1, SRPRA, CAMSAP3, EXOSC9, GALE, MPV17, RRN3, DISP3, CEP83, OVOL1, INPP5J, TOMM40L, NRG1, BUB1B, POLR1G, ELF5, BPIFB2, GRXCR1, KCNV1, RNF43, SVOPL, ALG14, ENDOU, MPHOSPH9, CCDC191, ATXN2L, DNAAF2, ASCC1, TERB2, PSIP1, SLC25A27, PLEKHH3, NRDE2, MFNG, BICDL2, ZNF622, HEPACAM, BLOC1S2, KANSL1L, IPO4, PNPO, KIF20B, FOSB, SGCE, CYP26A1, COL9A1, CATSPER3, IFRD2, ZBTB22, PISD, MADCAM1, SLC35E2B, SLC35F4, JMJD6, EPB42, TDRD5, EMB, GPATCH1, SYCP1, ACOD1, OPN4, FBXO40, HARBI1, ARHGAP11A, SPATA7, VPS8, IKZF3, ADHFE1, POLRMT, TCTN3, CAMTA2, ECHDC1, TMEM209, MPHOSPH8, MARCHF10, GPR139, GTPBP1, FUT8, ZBTB44, PLA2G15, RNASEH2A, NRROS, CCDC82, ZSWIM1, CBX6, PLPP5, MED28, ODF2L, RIN3, TMEM41B, ANO10, FAM234A, C6orf163, ALPK3, ATXN10, WRN, ADSL, EFNA3, ARPC5, TTYH2, USP6NL, TMEM45B, MACIR, ALKBH2, UTP15, MYO16, VRK2, POP5, SPHKAP, C16orf86, VIT, COMMD10, TOE1, CDIP1, IDNK, MCM9, NOP14, NPHP3, TATDN1, SLC25A28, WASHC4, LRRC72, LRRC28, PLAUR, TTLL4, MDN1, HPS6, NPRL3, KIAA1328, NEFH, CEP350, SCARB2, CRTC2, LEO1, OR51D1, ERP44, EHHADH, TMEM115, CEP112, LRRK2, UROD, INHBC, GLO1, RPN2, ISM2, KHNYN, PSMD6, FYRD1, MOGS, SCAPER, CTCFL, FAM13C, NFAT5, PGP, SS18, IPMK, LURAP1L, AP4B1, PNPLA1, RITA1, TONSL, NUP85, TGFB2, GPRIN2, TNF, CCDC141, PLEKHA1, MAP7D2, PHEX, TTC39C, SMARCAD1, COL9A2, PSMD5, THNSL1, USP34, CFAP119, SEPTIN1, LRGUK, PRKCSH, DUSP19, POLD2, SIX4, ITGB1BP1, NCBP1, KLHL18, FGL2, VIPR2, MIEN1, CHRNB1, PNPT1, FCMR, WRAP73, MEA1, TRIP6, RILP, TRAF3IP3, FAM81A, GCLM, ACKR3, TAF10, BRCA1, MEF2A, BBS2, RHOU, CTSS, NEK5, CAVIN2, NUP214, AP5M1, SETD1A, LIG1, KCTD9, TMEM62, ITGBL1, FKBP15, B4GALT7, SNX11, LMBRD1, CCDC91, DNAJC1, L3HYPDH, SIK3, DCTN1, PLSCR5, PCM1, FAM184B, AMOTL2, TTC27, MAP10, OGFOD1, WNK2, ADCK5, SRD5A3, PLA2G12B, SLC10A1, YLPM1, ASH2L, NAT10, FBXO15, POFUT3, NIBAN1, APOE, SYNDIG1L, CIAPIN1, BORCS6, MCAT, ODAD4, MSL2, OR51E2, AP4M1, WDR17, RAD23B, IL20RB, CCDC85A, ATG7, MINDY3, POMGNT1, MICU1, CMTR2, BHLHE40, FRMD7, TCF20, TJAP1, ARID5B, NPAS4, AGBL5, EMILIN2, CCDC62, ANGEL1, ZFPM2, ARL4C, FBXL5, TMEM229B, AGPS, GIN1, ZC2HC1C, TDRD7, SEC16B, CLINT1, CDKN2AIP, TMEM131L, INVS, GUSB, PUS10, BECN1, MEPCE, ZNF474, SLC31A2, EIF5B, OBI1, CRAT, RPL7L1, RAP1GDS1, COL17A1, CDC42EP4, FBXO36, MEIOB, INO80D, PLAT, LZTS3, CYBRD1, GHSR, RSPO2, LIG4, GPR22, ITPKC, KRT23, NRG3, PRTN3, PACSIN3, NMBR, MEGF9, PPP1R17, HOXB1, CIDEB, RCAN3, RPP40, TMED8, C1orf216, RMND1, NEXMIF, STBD1, NFKBIZ, ZNF236, CATIP, PTPN5, CTNNAL1, ZDHHC23, EXOC3, PEAK1, TMEM117, PSMA1, GOLGB1, F9, GPR37, GBA1, PYCARD, ATXN7L2, NOD2, ALCAM, TXNDC12, TRERF1, EVC, EXOC5, MIEF1, DEPDC7, COL15A1, TPP2, PRSS35, CYB5R4, PLBD1, ADGRL4, NUF2, NDUFA12, NDUFAF3, SHLD2, TRAIP, PYGO1, COL16A1, ALG1, PRMT7, GNRH1, APEX1, DTHD1, AHI1, ACBD3, HTR5A, NFATC4, CCNG2, DAGLB, SYPL2, ERICH3, TFB1M, HDAC6, TAF1A, CPEB1, TMF1, PARG, TNIP2, LBR, HELZ, LMOD2, SRSF4, GRAP2, HSD11B2, CELA3B, GLP1R, DRC10, PPM1D, UBOX5, CLN5, S100A13, ST3GAL6, SMU1, LAMP1, GOLGA3, KRABD3, TRIB3, METTL1, CCNI, GBX2, HTR2A, CDC25C, RPTOR, LTN1, AKAP9, TTC5, RTF2, SLC7A9, HAPLN4, NPPA, GRK1, SLC35F2, VAPB, TRMT13, NOL12, SCAF4, ZNF513, PNKP, NHSL2, NGEF, PPM1H, RRP8, PFAS, CEP78, SERPINB7, ZDHHC22, CCT7, FXYD1, ANKRD6, ZNF148, POLB, ZMAT5, BMS1, TEP1, TEKT3, ZNF638, CRIM1, RETREG3, BEND3, HECTD2, DCLRE1A, ANKLE2, EIF2B5, SRF, NDUFAF7, TEKT4, WBP1L, TACR1, CDKL2, DLG5, HLCS, ZBTB21, CER1, NHLRC2, PHF20, SMC2, ANKRD50, XRN2, TAT, ACADM, LARP7, IDH3B, WLS, CCDC167, TAS2R40, TICAM1, AFG2A, ADAD1, MTMR11, DDX47, SPAG1, TBL3, FHL1, GLIS3, FOXRED2, VPS36, RWDD2A, GPR68, BCL6B, POLK, RNF170, TRIB2, JARID2, ZDHHC4, GRPEL1, GASK1B, PTPDC1, IFT172, PLIN2, ZIC5, FKBP3, SCARF1, ATF7IP, ANXA2, PTRH1, CFAP210, AGK, TMEM87A, COASY, GPR4, CACHD1, DUSP5, ENTREP3, LPGAT1, MCMDC2, NCAPG, MRPL32, OGFR, DHODH, ABRAXAS1, WARS2, DIABLO, RABL3, FEZ1, POLH, CEP164, FAM135B, KRIT1, TMEM201, ATOSA, CASC3, PDLIM1, ARL6IP6, SPDL1, KLHDC9, CHGB, SYNC, NCAPD3, VWC2L, RBM47, TCEANC2, SLC13A3, INSC, DENND10, F7, BPIFC, BAG6, POLA2, RNF38, SLC3A1, UNC5CL, DTWD2, ARID5A, TRMO, ENKD1, IL18R1, USP14, GPALPP1, GLOD4, RAD17, CCDC172, GLRB, TMEM41A, MARF1, SH3D19, GPAT2, SAMD7, ADAM17, TCF23, MED11, RPRD2, UTP3, MYLIP, C2orf42, RACGAP1, UPF1, PLAA, TMEM161A, ZNF526, CCDC157, BICRAL, ZNF598, CGN, PIGB, LMO7, SYDE2, SART3, CDC45, ACBD5, PRR5L, CIMIP1, SLITRK1, ZBTB24, EIF3I, SDHC, CLMN, CYB5R1, MRPS6, WSB1, ZBTB8A, IL10RB, GLG1, RASEF, PIGM, DMP1, MED24, C14orf132, SPRY3, NFKB1, ARMH1, UBE4A, CREBRF, SPATA25, DCLK3, DYM, C10orf105, ZNF395, FIBIN, CMKLR2, HEMK2, SLC24A2, TASL, SETD5, QSOX2, BTAF1, TAS2R3, PARL, ST6GALNAC6, VEGFD, BOD1L1, PPP1R3A, SLC25A53, CD2, XPO6, DNASE1L3, PLA2G3, FBXO4, DAZL, TFAP4, SPINT1, ERMAP, IRF8, A4GNT, REEP1, EIF2A, CD3D, B3GNT8, CDK10, ZBTB38, EIF2AK4, SCRN1, EPB41L4A, SH3PXD2B, MIS18BP1, BICDL1, PLEK, IFT80, DUOXA1, CABP4, COMTD1, DNPH1, NHSL1, WNT6, POF1B, SPATA18, ENPP6, PAXBP1, DNASE1, CYSLTR1, YTHDC2, TNRC18, XRCC6, MED30, SKIC3, RREB1, RNF146, CREB3L1, CTCF, BCLAF3, CEP295, MAP3K4, SFRP5, SHTN1, TLR3, C2CD2L, RNF207, AMBP, LRR1, CIPC, STXBP4, LSR, FBXL4, ZBTB32, CNTF, MOV10, POP7, SNX10, DDO, TBC1D31, MYBL2, ETS1, DPH7, SCAMP3, ANP32A, MIGA1, TMEM156, SERPINI2, RALB, CRYBG2, CTXN2, TEX44, TYW3, SH3KBP1, COL9A3, PTPRO, MXD1, HTRA4, NAE1, SLC46A2, WDR81, PLEKHF2, RRP15, SLC39A13, PFN4, XPNPEP2, DNAJC16, STARD9, IL31RA, RIC3, PNN, OGFRL1, NOX4, CCDC81, GPR6, DNAAF10, DBN1, GYG1, LRRFIP2, RUNDC3B, CENPI, PROSER2, MGAT2, COL10A1, DBNL, CDK5R1, BEND6, COPS3, WIPF2, PLPPR1, FGF5, RBKS, LRAT, MUSK, ARHGAP6, RNF44, ZNF800, MSTO1, SCG3, FAM168B, F3, KBTBD2, RNF24, CLHC1, DNAAF11, PLEKHG1, ZNF106, TCHP, IRX6, LRCH1, SCAF11, DDX27, SALL2, RAD52, MC2R, HIVEP3, B4GALT4, SDE2, GCA, DRD1, PDE2A, LMBRD2, ONECUT1, USP8, MASTL, CCDC148, GFAP, C5orf15, CCDC184, VASH1, PTRHD1, OS9, HORMAD1, EXOC4, CEP120, UBXN10, SFN, CYP7A1, CCDC158, NPTN, POLL, EXOC2, TMEM138, CDH16, PGF, FDXACB1, CRHBP, PRPF6, CYSLTR2, STYK1, BIRC6, GPC5, TRHR, CCNT1, TAAR2, WSB2, PMFBP1, CDRT4, RTCA, CTU2, NOL7, SCAP, CARNMT1, SLC25A31, SENP5, ARRDC2, SERPINB5, CRACDL, UBE2T, DCK, ATG4D, TMEM186, MTCP1, MUC1, COG4, ASB11, VRK3, MYCBPAP, RGS1, C1orf74, CFAP70, CLNS1A, RND3, CCT4, THRSP, TMEM116, MRPS23, NR3C1, EBPL, PPP1R42, AFDN, ABCF1, OLFM4, ASXL1, UBE3B, IGFBP3, ALOX5AP, SLC35G2, IL17RA, SDCBP2, PPRC1, EMILIN3, FGA, QRICH1, MINAR1, PTPMT1, FGF10, NDUFA2, GPR83, INTS5, SHOC1, SEBOX, SLC2A10, RNF141, EEF1AKMT1, PTPN12, SLC16A3, AVEN, MAP3K19, NOL10, RAD23A, BSPRY, RSU1, FAM53C, KATNBL1, PRUNE1, CLN6, MRPS7, ICE1, TANK, SLC35D4, LONP2, DOT1L, HTT, PLRG1, PLAU, TRIM13, PRMT2IP, CIAO3, CREBL2, FAM217B, CLDND1, TMOD4, PROM1, DTD1, NOC2L, RUNDC1, BCAT1, SYT13, MYSM1, KATNAL2, DNAI7, STOX2, NIT1, POLR1C, KLHL27, ACE2, LSAMP, USP40, MGA, GJB6, SP4, PCSK7, NAB1, FBXO43, SCG2, WDR91, IP6K3, STX4, SCAMP2, PDC, THOC5, PROSER1, HDX, C2CD5, SLC24A1, AGL, ADCY9, GPR63, SDC2, LCMT2, DCAF17, MGAT3, PGAP1, ADNP2, LRRC24, CXCR4, TPMT, ATCAY, LIPC, HEY1, EGFL8, LINGO4, TRIP12, MTG2, ZP2, SLC25A26, BTD, GATAD2B, SMG6, GPRC5A, TECRL, IL1A, FANK1, IL33R, TRIM63, KLF10, ASB4, RBM28, AP5B1, DAG1, IL17A, SLC60A1, STAT6, STMND1, ESPL1, AREG, ADGRG5, ANKRD40, ALDH4A1, NKTR, LYPD6B, RNF26, CEBPZ, KRT12, SDCBP, COPS7A, EIF5A2, PLGRKT, SLC39A7, PM20D1, EIF2B2, SSH2, HES1, WDR54, QRFP, SQLE, RUSC2, MAP3K14, TTC14, MRM1, REPS2, MAMLD1, CNPY3, STRA6, C1orf35, DEK, TFEC, KMT2E, NCAPH, KIF16B, HSD17B2, ARMH4, UBN1, DTD2, SIAE, ARHGAP31, PLA2G4A, CAVIN3, METTL17, TGIF1, PPT1, FCHO2, KRTAP16-1, MATN1, CSPP1, AMIGO1, INTS7, WDR33, CMKLR1, MLH3, SLC23A3, CHST3, METTL26, UPB1, BSX, ZCCHC8, ZDHHC14, TMEM37, METAP1D, NFIL3, DBX1, AZI2, ADNP, KIZ, IL36R, SLC25A35, HOMER2, DECR2, ERRFI1, MAP3K8, SMO, GLDN, LPAR3, VPS37A, SH2B1, TM7SF2, ASCC2, AIRIM, GGCX, CNOT1, KIAA1143, CCDC89, RELN, AUNIP, CORIN, GPR161, OLFML2A, INSM2, GCN1, GATA4, EDC4, GCC1, IL18RAP, NUP42, SHC3, CASQ1, CYP11A1, BPNT1, MGARP, UBQLN3, TCP11L2, SUSD1, RAB11FIP2, ERP29, RMDN3, WDSUB1, PDLIM5, RPAIN, MEIOC, TROAP, HOXD1, ARHGEF37, DNAI2, PTX4, USF3, RAD9A, LRRC19, GHITM, FLAD1, FAM184A, SLC26A7, RPL4, CFAP36, DTNBP1, DBX2, NLRC5, APBB3, MLXIPL, TMEM220, RAD51B, TMEM107, GIGYF2, AIG1, GPR137, IRX4, EXOSC7, WDPCP, SRCAP, CDC42, DOK3, MC4R, LPCAT4, THADA, DBR1, NPAT, OLFML2B, DCN, ABI3, ZNF318, GSDME, CCDC15, TCP1, GAB1, EMC9, WDR1, RAB39A, PLTP, FAM180A, MED17, GCLC, GJD2, HSPA14, ESF1, NUFIP2, LIME1, GPR174, ADPGK, COA5, ZNF341, POMGNT2, B3GALT2, ECD, MTERF2, FLT3, FCHSD2, B3GALT4, ARHGEF40, SCFD2, KBTBD12, ANGPTL4, TBPL2, CYP2R1, MRPS31, SLC7A6OS, NUDT22, SPG11, DPAGT1, CKAP2L, FAM120B, GDPD2, MED14, LAMB3, F5, PREB, FOXN1, PHGDH, E2F8, TKFC, SUCO, LRRC40, PRL, AASDH, UTP4, SLCO5A1, FGG, MDM4, RFTN2, FOS, RTN4IP1, TBKBP1, ARFIP2, RAD18, FAM193A, TTI1, ERLIN1, PRDM10, C19orf38, CCNB2, TASOR2, TLR2, WIPI2, IBTK, TEX14, POLR1E, CARNS1, CEP250, RAPGEF1, KMT5B, CCDC66, FEZ2, BARHL2, ITPRID2, AKAP10, RAB11FIP4, SLC36A4, HFM1, FOXRED1, ACSS3, BMP4, ANKRD31, PRX, PGM3, RBM6, ZNF639, UEVLD, FIRRM, GAP43, NSUN7, RNF8, MSH3, CCNB3, SNCG, PATL2, C2orf76, MTPN, GORASP2, BOP1, PSMF1, TMEM94, DDX24, RBM19, REEP2, FBXO10, TPR, NUDT9, SYT14, MATN2, MEST, FYTTD1, KIAA0232, TTLL7, MAP9, TSPAN33, ALLC, RAPH1, ASTE1, RPL35, SLC35A4, FIGN, HMGA1, GJD4, CCDC85C, NEK1, ZNRF1, ALDH6A1, FEN1, ARID3B, MOCOS, GLDC, ARHGAP27, ASB9, AFTPH, HIPK4, GATM, TSTD2, CRPPA, PCCB, CDCP2, GPRIN3, TSC1, NCOA7, SH3YL1, ZBTB16, SFRP4, CRTAC1, SNX19, LUZP1, AKAP11, ZNF219, SERPINE1, ACSF3, SLC5A6, C18orf63, MRPL10, GPR3, DDIAS, INO80, EME1, PCBD1, ALDH16A1, GPR162, PLCZ1, MYOT, ZNF142, TTLL9, METTL21A, HEYL, PODN, MROH9, SLC22A7, SLC19A2, C16orf46, RAI14, DHX9, MFSD6L, ADGRF1, KHK, ANKRD66, PHF12, MYLK, TYRP1, SMYD4, SLC30A5, FGFBP1, LPXN, SEC22A, RTKN2, POMK, EGFLAM, DBT, RAG1, CDC7, SLC35A3, PRDM1, ARID4A, PDE12, GNL3, RANGRF, SNX27, GALNT15, IPO9, PELO, ST6GAL2, PTK7, MCCC2, CEP290, TPGS2, PTPRCAP, PSME4, TSNAXIP1, SYT16, ELAC1, CFP, CD86, METTL24, PEDS1, LUM, MC3R, TSC22D4, SETBP1, RAPGEFL1, NUDT12, ZCCHC24, IRAK2, IST1, AKAP5, SUSD5, DCTN3, MUL1, LMX1A, PNPLA8, HR, PLA2G2E, CYP24A1, UFL1, PLEKHM3, ATG14, SPRYD4, TERF1, THPO, SYNRG, DZIP1, ATOSB, ANKRD35, FAM161B, SLC45A3, OR6B1, CCAR1, SPEN, RNASEL, NUP160, DRC2, ANKRD12, TRUB1, EXOC3L1, ACTL7A, BPHL, BOC, NUP155, RAD50, TNIP1, MAP2, TCF19, TOX3, SPATA20, RPS6KL1, PRRG1, OTOL1, SH3BP2, SH3BP5, OR51E1, NUP37, EARS2, CAVIN1, EXT2, CCN1, STARD7, NEK8, SH2D5, SMOX, EEPD1, PARP10, TMEM213, DAW1, SECISBP2, ZFHX2, FXYD5, CARF, RAVER1, RNF212B, MPI, KANK1, TTC1, JPH4, RTN1, RNF123, TAC1, IFNLR1, TESK1, UQCRC2, NEURL4, CPAP, ACTR10, PPIL2, ITFG1, MAP4, HIVEP2, ELOVL5, C9orf72, TOMM22, AFAP1L2, SYNPR, EREG, CCDC39, PPP1R16B, GART, TBX19, LARP6, BKGD, TTLL5, CRYZL1, ACKR4, SYTL5, MSH6, ELL3, TATDN3, PANX3, KIAA0825, COL19A1, MRM3, CRAMP1, LEPR, ST3GAL2, NSUN2, CEP68, NPR3, ALPK2, CCDC186, SPC25, CCDC80, SH3BP5L, TCF25, SYNGR4, GPR156, CLEC4F, CD38, SLC5A7, SNX31, NUMA1, NBN, STIL, FUBP3, SLC30A9, OPALIN, EEA1, GPR149, DUSP29, RABGGTB, ERI2, RUNDC3A, PRSS23, INKA2, SNRNP25, AQP11, LRRCC1, SMG5, FANCC, SPCS2, ARID4B, LMAN2, SPEF2, ZNF436, GPR137C, SLC26A8, BAG3, COG7, SLC33A2, COIL, ISX, SERPINA7, BPTF, CCDC68, SUN2, TBC1D5, HLA-DMA, LPP, PIGO, TESK2, NRIP1, TMTC4, VWA2, GPI, HTR2B, CWF19L1, CTTN, TTC19, RPUSD2, PDZD2, SLC29A2, FGL1, RNF133

Column: pone.0180418.s017.xlsx-Sheet1-S9_Table_M_rufoniger_unique_amino_acid_changes_from_gap_filtered_sequences
Caption: genes were excluded, 1,239 uAACs from 929 genes were predicted to be function altering (**S9 Table**)  M. rufoniger unique amino acid changes from gap filtered sequences.(XLSX)  Click here for additional data file
Genes (1668): NIPBL, RMND1, ARHGAP25, CFAP36, KLF10, NSFL1C, RPN2, ARHGAP11A, TEKT3, HLA-DMA, POLA1, WDPCP, BCL9, IDH3B, GPATCH1, TMED4, WSB1, PIGU, CRBN, C19orf38, GCLM, ARID4A, DAW1, ATG13, SLC13A3, POMGNT2, ERLIN1, BRS3, TTC19, HES1, LIG1, CYP11A1, PYCARD, PRDM1, ARMH4, SNX27, ASPN, ACKR4, BEND6, MARF1, NCAPG2, SYT14, CRYM, TRMO, ALDH16A1, GJD4, FAM184A, CCDC68, VEGFD, LMOD3, PYGO1, COASY, C9orf72, CENPE, NCAPH, PLPP5, LRRC72, CCNB2, KATNBL1, TRHR, GPR161, RAPGEF1, MC4R, ZFYVE1, FUBP3, STRA6, SNRNP25, CCDC158, TMEM37, GPC5, CLMN, INSC, SPC25, CYP7A1, FKBP14, NHSL2, CCNT1, WNT6, LSAMP, KIAA0825, RAD50, TESK1, BFSP2, EIF3A, ALKBH3, ADNP, RNF180, SEC22C, VCPKMT, CATIP, RNASEH2B, JPH4, RRP8, PREB, CD74, MIS18BP1, HDAC6, FAXC, ZNF213, PPP1R42, EEA1, FBXO40, RUBCNL, SNX19, PHF3, CYP2R1, CRIM1, RNF212B, SRPRA, TMED8, RHOU, ANO10, INHBC, UBOX5, KMT5B, THNSL1, DRD1, USF3, METAP1D, FAM81A, U2SURP, CDK10, ZNF462, CCDC92, DCAF5, TBC1D24, RUSC2, IL36R, FIGN, LEPR, EXOSC9, ARRDC2, SERPINE1, ERI2, STYK1, RPRD2, HLCS, MTMR11, SAAL1, CSDC2, TBL3, RTF2, EIF2B4, PROM2, GATM, AP4B1, ADGRL4, NEMP1, TERB1, TCF20, CCR4, ZBTB9, SLC51A, GPR6, FDXACB1, STARD7, HTR2A, B3GNT8, BCO1, REV3L, UTP23, KATNAL2, ANKRD35, PNN, STOX1, C1D, KIAA0232, ACSS3, ZNF474, LRRC24, NUP42, ENKD1, MKKS, SDF2, RAPH1, OPALIN, B3GNT4, SDE2, MARCHF8, STAT6, REEP1, RNF146, RNF130, TMEM41B, KANK1, OR51D1, TRUB2, ARID5B, GATAD2B, HSF2BP, STXBP4, ARSA, SLC35E2B, ACP2, ZSWIM1, BICDL2, GPR149, TDRD7, TNFRSF9, CNPPD1, SLC33A2, ZIC4, RAP1GDS1, GCLC, MED14, NAE1, SDC2, BCLAF3, TPR, TEKT4, NXPH3, CRPPA, SH3BP2, CALB2, SACK1B, TRANK1, MCAT, VRK3, CDH16, RTCA, WRN, FAM234A, GSS, PARL, ZNF653, GGH, PKP2, EFCAB11, IMPG2, MGARP, GHSR, LRRC40, GPR63, SYT17, SLAMF8, CCDC136, MRPS7, LYPD6B, TTF2, COPS7A, HTR1D, B3GALT2, CTTN, BECN1, ATCAY, SLC10A6, TPGS2, ASCC1, OR6B1, SMCR8, FOCAD, TTLL7, IFNLR1, FGF10, WDR33, PEX6, PACSIN3, CCDC25, ANGEL1, FBXL4, TPMT, DNPH1, NWD2, PLPPR1, PTPRCAP, GPR180, SRBD1, GOLGB1, BMPER, RIMS3, FHL1, MTF1, HPGD, SYNPR, RAG1, NCBP1, ENDOU, ETAA1, RNF44, ZNF598, HAUS5, FGGY, KBTBD2, SEC16A, VPS72, GPR139, FGF5, SLC2A10, PSME4, PDLIM5, CTSS, SPEN, ST6GALNAC6, EXOC3, PGF, PTPN12, CASC3, RAD54L, SLC25A34, OGFOD1, BCORL1, CCDC184, PGAP1, KGD4, SVOPL, ASXL2, OCA2, CCDC81, DENND10, GATA4, GEMIN4, AUNIP, POFUT3, MEST, CAVIN1, GYG1, HINT2, ADAR, CEP112, AMT, ZBTB22, BMP4, SCP2, TAT, SPATA18, KBTBD12, GPR137C, MUL1, TERB2, KIF24, TSPAN1, CCDC82, TRIM63, TXLNB, CUEDC1, CGN, COL9A1, TTI1, ADGRG2, ASXL1, KRT23, PPM1D, FBF1, PLA2G4A, GLRB, SLC50A1, SPDL1, AP4M1, MTBP, MED24, MEX3C, NGEF, DCLRE1B, B3GALT4, FLAD1, TMEM62, CPAP, KANSL3, DDX24, CARNMT1, AMOTL2, TRAIP, FBXL5, CEBPZ, RPAIN, F3, CCDC91, SLC39A13, PLAA, TCF23, BEND3, THRSP, SH3PXD2A, GCA, BOC, RABL3, MRPL32, MYSM1, TRIM13, AVEN, CSPP1, PSIP1, TBKBP1, SUN2, GCN1, C2CD5, KIAA1328, NIBAN1, SLTM, ZC3H14, RTKN2, ALKBH2, LPXN, ARID5A, STON2, GIN1, CDCP2, ADAM17, MOGS, TSTD2, SNCG, LTBR, ALDH6A1, PRUNE1, IFT57, RASSF5, EARS2, PIGM, SACK1F, MRM1, LCOR, EPB42, PCCB, UBE4A, A4GNT, WHRN, RAD9A, FXYD5, TBX19, FBXO15, PLSCR5, SLC7A9, FAM169A, SCAMP2, CCDC141, DUSP5, GRPEL1, MEIOC, CCDC80, RNF26, RAD51B, TCP11L2, INTS5, MYCBPAP, MTTP, CKAP2L, CEP97, TRIP6, XPO6, KIAA1614, WDR91, SYT16, EXOC3L1, LPP, SMU1, RUNDC1, LRR1, ENKUR, SCRN1, EPHX4, SLC19A2, AHI1, WRAP73, BKGD, TMEM201, SUCO, NHLRC2, SKIC3, SQLE, TRMT13, PIGO, RIC3, PSMA1, DUSP19, PDCD11, ITGB1BP2, DBR1, INSYN2B, ANKRD16, ARL4C, ZBTB16, DIABLO, TPP1, OR4K2, ZDHHC22, SFTPC, SPAG1, PRPF6, IL17A, DNAJC13, C7, ATG7, LRCH1, PLAU, SHLD2, DYNC2I2, DCTN3, ORC4, CLN5, LEO1, PFAS, ACP5, PUS10, BUB1B, BPTF, ACOD1, TMEM115, PPRC1, THADA, ABRAXAS1, FANCC, PRTN3, ZBTB32, LIG4, P4HA3, ASCC2, UTP4, SRF, KIAA1143, C5orf15, EME1, MOSPD2, CIDEB, GPAT2, SRSF4, AMBP, ADNP2, SALL2, PXN, OBI1, PNPLA8, NFS1, PURG, WLS, MKRN2OS, PPP4R2, DAGLB, STMND1, CLHC1, RGS1, TPBG, NIT1, MPHOSPH9, SERPINB7, EXOSC7, NCSTN, B4GALT7, CDC42EP4, FCHO2, USP14, SH3YL1, TTLL9, WBP1L, ATXN10, DNAI2, IGFBP3, RSF1, NHERF4, RPL7A, ACTL7A, ZNF148, MACIR, DNAI7, ENDOD1, MIEN1, ZNF407, TXNDC12, GPR152, NDUFAF3, QSOX2, SEC62, FBXO4, MED11, SMG6, PNOC, SS18, BHLHE40, ANXA6, RAVER2, DNALI1, IL33R, PATL2, HIVEP3, CLMP, SNRPD2, CALR, POLH, ARID4B, CHRNB1, TMUB1, NUP205, RELL1, BTD, PLAT, SPATA25, SERPINI1, PDE12, SIRT7, CEP250, PLEKHA1, WDSUB1, OGFRL1, EIF2B2, HBS1L, ECD, TYRP1, MEGF9, WASHC4, STOX2, CNST, GOLGA3, GPR83, DNAAF11, SIAE, LRRC30, SUPT7L, TM7SF3, TSPAN12, FAM53C, HARBI1, DRC2, TEX10, CAVIN2, DMRTA1, SPCS2, OR2B11, SLC22A7, PANX3, IL12RB2, EXOC4, GFAP, AKAP10, HMGA1, POFUT4, SLC45A2, SERPINB5, TMEM218, RFTN2, TMEM138, S100A13, CDKL2, SEPTIN1, OGFR, CROT, CRTC2, SMYD4, KRABD3, NAB1, NPR3, BCAP31, ZP2, WDR54, RRN3, MSH6, BSX, ADSL, UBA5, HIF1AN, MAP9, ONECUT1, POLA2, RND3, LRRC19, PTRHD1, SP4, PSMF1, ATF7IP, ADGRF5, AKAP5, TAS2R40, NPTN, MIGA1, COMTD1, IST1, WIPI2, HIVEP2, LPAR3, RNF5, SENP5, PLA2G2E, NXPH1, MRPL10, C18orf63, UROD, MXD3, STBD1, DCN, MC2R, ACADM, GPR156, FIBIN, ZBTB40, METTL6, PTX4, SMARCAL1, CELA3B, CLNS1A, PLTP, DCLK3, ECHDC1, LIME1, ENPP4, POP7, PPP1R1C, IQCB1, SCARB2, CNTF, HPS6, ZKSCAN5, SLC39A7, MAML3, C16orf86, SYTL5, RPL7L1, SLC30A9, UTP15, TGFB2, MEA1, COL19A1, GUSB, CD68, NPRL3, ZBTB44, TMEM161A, NOX4, DDO, ETS1, AFTPH, FNDC11, TMEM41A, AATF, GJB6, NRG1, XRN2, ZFHX2, SBSN, PLEKHA8, SEC22A, NUDT12, LURAP1L, DNAJC18, CATSPER3, SLC35F4, CER1, NDP, MTERF2, ADPGK, TRIM7, POMK, OTOL1, RILP, MLH3, GLG1, TMEM186, TTC1, GPR4, SUSD5, CCDC89, SPATA19, ERCC6, SCARA3, MATN1, NDUFA12, ERICH3, TM6SF2, GCC1, CMPK2, CCT4, LMBRD2, FAM217B, ISX, SHOC1, TECRL, ELOVL5, SEBOX, DNAAF10, CCDC148, ABCF1, PARG, LRRC34, RPP40, ZNF639, CDK5R1, PGGT1B, TMEM116, DBNL, NPPA, CIAO3, RTN4IP1, FBXO43, MSL2, HEATR3, IFT80, PTPDC1, MXD1, NCAPD3, CTCFL, JMJD6, CMKLR2, SLCO5A1, ZNF638, LTN1, SFRP4, SPATA46, FBXO10, SDHC, TMEM131L, EXPH5, RBM6, COL10A1, POP5, DCT, SYT13, BPHL, GPR22, TMF1, NPAS4, POLK, GPR162, RAD18, CIMIP1, TANK, VPS37A, FKBP15, RSPO2, GPR37, SFRP5, TSC22D4, INSM2, PLBD1, SMC2, DCLRE1A, CFP, ZBTB24, PALD1, FRMPD4, DTD1, RABEPK, NEMF, CTC1, CDC42, AK7, SYNC, CD86, IRAG1, UEVLD, NRDE2, CDIP1, TXN2, FRMPD1, CYBRD1, LMAN2, CCDC167, CRYBA1, CD3D, LRAT, SCAPER, NUDT9, IL10RB, SNX10, LRRC55, PRMT7, C8B, EMB, IRF8, ABCB6, TACR1, ZC2HC1C, SYDE2, GPRC5A, SLC35B3, SND1, SAMD7, PRPH, DTWD2, GPR176, PTPN5, PNPLA1, BCLAF1, TYW3, ESF1, BNIP2, CEP120, RNF24, IBTK, CPEB1, CHGB, INO80D, HOGA1, UBXN10, CFAP70, PHGDH, MRPS34, ZNRF1, BPGM, ATXN7L2, GLOD4, TGIF1, ZDHHC14, OR51E2, PODN, ZNF512, ZBTB38, ELF5, IFT172, IL20RB, CXCR4, C3orf70, MC3R, CIBAR2, POMT1, PICK1, DTNBP1, AMIGO1, HAUS4, ASTE1, SIX4, RNF43, ANKRD40, CDKN2AIP, CFAP210, PLA2G3, SCAF11, KCTD9, ZBTB8A, ASH2L, EEF1AKMT1, CCDC28A, SPRYD4, AFF3, EBPL, WDR35, SIGLEC1, TAC1, ZNF821, LARP7, ERP29, LINGO4, VIPR2, TOE1, ST6GAL2, PLRG1, KRT12, GAREM2, PRSS35, AIRIM, RBM43, SHTN1, PRMT2IP, DEK, DNAJC16, ANGPTL4, DLAT, WSB2, SRCAP, EVC, EGFL6, FOS, LBR, PLEKHG1, SPINT1, KMT2E, OVOL1, GASK1B, RALB, KRIT1, RNASEL, PCM1, VGF, NFAT5, HS3ST6, POLL, NME8, PPP1R17, ZFYVE26, PPP1R3A, ZNF800, ADRA1A, IDNK, CYB5R4, TTC3, TJAP1, WDR41, XPNPEP2, FAM13C, RNPC3, VWA8, YLPM1, NRROS, BBS2, USP8, PTPMT1, TLR3, SLC35F6, TSPAN33, DCK, WDR11, IL17RA, STX4, RAD17, TRUB1, MDM4, CMTR2, MYOT, IPO9, UBR5, DIPK2B, C1orf35, CNTRL, FOXN1, SCAMP3, PDC, VWC2L, CMKLR1, SCARF1, SLC35G2, EIF2B5, KLHL38, DRC10, SOWAHB, MADD, CCDC66, CEP290, KIF16B, PCSK7, HSD17B2, TFEC, ASB9, ZBTB3, HTR2B, HDX, IHH, BACH2, KLF6, NSUN2, SEC16B, MOCOS, ISLR, TTC27, NUMA1, CLINT1, CABCOCO1, CDC45, ACTR10, DBX2, CCNG2, WDR36, CYP26A1, SERPINI2, TERF1, ATOSA, XRCC6, LTV1, FAM193A, ZMYND8, HORMAD1, TBC1D19, KHK, CPLX3, FYRD1, F7, PDLIM1, SNX31, REPS2, MIEF1, WDR46, GLO1, DDX55, CDC6, CCDC172, TMEM239, NEURL4, OPN4, NUP85, TANGO6, PTPRO, GMDS, SMPD4, LUZP1, GALE, GBA1, NMBR, SLC25A35, RASEF, SH3BP5, GGT7, SLITRK1, RPS6KL1, UFL1, MARCHF10, FAM135A, CDCA3, IKZF3, COG7, THPO, ACSF3, RABGGTB, B4GALT4, LRRC49, TSNAXIP1, NEK5, SECISBP2, RITA1, CCDC157, HAPLN4, NISCH, PLCZ1, PROSER2, ITFG1, FSTL1, TBXAS1, CREBRF, MRPS31, ZMAT5, SLC35A3, TMEM50B, SLC36A4, IRX4, RETREG3, VIT, SETD5, BCAT1, NPAT, DTWD1, FUT8, SH3KBP1, QRICH1, HR, MN1, STARD9, ZNF106, VAPB, SLC45A3, NAALADL2, EPN3, MAMLD1, SUSD6, ALG11, DBN1, PCNT, REL, MPV17, PIR, METTL1, LRRC18, OLFML2A, MYLK4, GZF1, RNF32, RBKS, HTRA4, PRR16, TBX20, NAGA, ITPRID2, PLGRKT, GTPBP1, PPT1, NGDN, TUBD1, FRMD7, PIGB, SPRY3, GLIS3, VCAN, AREG, PLEK, CA7, NCOA7, TDRD5, CCNI, DTD2, ARHGEF37, GABPB2, AASDH, MRPS23, COX10, DMP1, KLHL27, TAS2R3, NBN, TASL, NR3C1, DUOXA1, PHEX, CLCC1, TCTN3, TMEM17, FGFBP1, RAVER1, ENO4, ZCCHC24, SHC3, APEX1, C2orf42, SERINC5, LAMB3, TATDN1, OXSM, HUWE1, TET1, METTL21A, EIF2A, ANKRD66, METTL18, BSPRY, SLC23A3, USP40, CRAT, COA5, CRTAC1, EIF5B, COPS3, BICRAL, VCPIP1, ZNF513, DHODH, TAF1A, DHX9, G6PC3, TRIB2, RBM26, RNF170, SLC29A2, TPP2, NRIP1, SLC26A8, NXPE3, SLC30A7, EGFL8, RANGRF, PGM3, EXOC1, C19orf25, LSR, FAM168B, ODF2L, ZNF318, NUFIP2, RPUSD2, RWDD2A, ZNRD2, GIGYF2, CARF, ANXA2, CRHBP, MRPL28, HOXB1, DYM, LIFR, PLA2G6, MKS1, ELK4, SNX11, ZNF142, PCBD1, ANKRD6, PEDS1, SLC30A10, L3HYPDH, CCDC191, FIRRM, C14orf93, LIPC, PIGV, OS9, PLIN2, ZNF622, BARHL2, PCARE, HIPK4, TATDN3, DECR2, BMP15, DBT, SH2D5, RBM19, RSU1, TBC1D5, EEPD1, MEF2A, TMEM94, AQP11, CNOT1, PHF7, PRRG1, UQCRFS1, PNPT1, CFAP45, RUNDC3B, ZNF436, E2F1, AFAP1L2, CDRT4, DNASE1L3, ATXN2L, FBXL18, NYAP1, BYSL, ELL3, ISM2, RNF139, ZNF281, CD2, COL17A1, AZI2, HMGCR, ZDHHC12, TKFC, CCDC60, TUBGCP2, TTLL4, AIRE, CHST2, DNAJC1, KIZ, SLC35A4, ANP32A, IL21R, DTX2, AFDN, POF1B, DOT1L, METTL26, CAPS2, TMEM209, FARSA, BTAF1, GLDN, POLB, NSUN6, ARID3B, EMID1, NUDT22, APBB3, FAM161B, CCDC39, GRK1, RUNDC3A, SNAPC2, MOV10, FBXO36, CCDC85C, STIL, SUSD1, OR51E1, TRIP12, SLC25A26, SFN, MGAT2, RAI1, F9, GHITM, BORCS6, ERMAP, LRRC32, EDC4, PHF12, LRRFIP2, IL1A, MTCP1, ACE2, ARL6IP6, CREBL2, BMP2K, MCMDC2, MAP7D2, SAMTOR, PSMB9, DDIAS, RASL12, CCAR1, NDC80, FCMR, AGA, PLEKHM3, POLR1C, TTC14, HFM1, EMC9, MGAT3, TSC1, PROSER1, BOD1L1, GORASP2, HSD11B2, PTTG1, DNASE1, ENTREP3, CDCP1, ODAD4, CYSLTR2, USP6NL, MTMR10, DCTN1, SCG2, SDCBP, ITGBL1, RPL4, SGCE, CALN1, FGL1, STAR, SLC3A1, HSD17B12, PLA2G15, JAML, PSMD5, EXOC5, LRRC28, PLEKHH3, FAM180A, HYKK, WDTC1, RAD52, SH3D19, MED28, SLC26A9, PSMB4, TLR2, CKAP5, EFNB1, UBQLN3, PLA2G12B, GFRA1, MFNG, PGAP4, RAB11FIP2, CYSLTR1, SLC31A2, SLC25A28, MEIOB, SKIL, KIF20B, GPATCH3, MTG2, RAD23A, TRERF1, SLC2A8, MLXIPL, CEP164, MSTO1, PGP, EGR1, SH3PXD2B, NUP214, LARP6, DEPDC7, HEYL, PEX12, FXYD1, ADGRG5, GDPD2, TCHP, GPRIN3, YTHDC2, C1orf216, ARHGEF40, MEPCE, GRXCR1, CCDC62, EPB41L4A, TBPL2, PHF20, IL18R1, ST3GAL6, SLC24A2, GJD2, VPS8, HTR5A, ATOSB, MYLIP, TMEM233, SLC5A7, IPO4, C16orf46, DTHD1, RACGAP1, GDPD3, HECTD2, MPHOSPH8, ZDHHC24, TEX15, CCDC186, ARFIP2, AGK, RNF141, PROM1, YJU2, CDC25C, ADAD1, GGCX, TAAR2, PRDX3, CCDC18, PORCN, UBN1, PRSS23, POMT2, DAZL, NOP14, FAM135B, FAM124A, SYPL2, INPP5J, GAP43, PLEKHF2, GGNBP2, ZBTB21, EFNA3, RAI14, SLC60A1, TNIP1, TMEM213, LUM, MINDY3, DZIP1, MPI, REEP2, FGA, FEZ1, SRD5A3, IL18RAP, TOMM22, GPR3, MYRIP, DBX1, TASOR2, PMFBP1, POU2AF2, RNF133, TPK1, IER2, C2orf76, CTCF, TRPS1, DOK3, CRYBG3, RAB11FIP4, ANKLE2, ADHFE1, SERGEF, TCF19, CRYZL1, ANKRD50, GPR155, BAG3, ZIC5, ARPC5, TOMM40L, LCMT2, TTYH2, ZDHHC23, C1orf74, GMNN, EIF5A2, FGG, TNIP2, ADCY9, FEN1, CEP68, TMEM87A, XIAP, ARCN1, IRAK2, BPIFC, GPRC5D, CEP295, NEXMIF, ST3GAL2, SLC35F2, TMTC4, PFN4, OCLN, EREG, GNRH1, GPR137, CTXN2, FOSB, TCF25, UTP3, HM13, ANKRD12, CYP27B1, ZNF526, CORIN, DNAJC4, SCFD2, SPATA20, E2F7, NUF2, ZNF395, LPGAT1, NUDT2, CABP4, CHDH, HACD3, METTL24, RNF38, PRL, ESPL1, TCP1, EFCAB14, TOM1L1, GPR75, CYB5R1, FHIP1A, ACKR3, CEP350, NEDD9, RBM28, SMO, BPIFB2, ATG4D, GPRIN2, TMOD4, NEU1, RAD21L1, CCN1, AIG1, BICDL1, ITPRIPL1, MBP, LAG3, CD38, UBXN4, NR2E3, TTC5, SLC25A53, WARS2, SLC5A6, HPS1, OLFML2B, CABLES1, SLC35B4, VPS36, SLC30A5, MGA, MTPN, CLDND1, ITGB1BP1, ASB11, DCAF17, DHRS7C, KLK13, NDUFB11, NSUN7, CREB3L1, MAP2, JCAD, CALHM1, TMEM220, MATN2, SLC46A2, PSMD6, DDX27, CFAP119, SERPINA7, NKTR, GNL3, KCNV1, ENPP6, EIF3I, C6orf163, GAB2, SDCBP2, SLC25A27, ACKR1, UTP6, ZCCHC17, KANSL1L, KRT40, HELZ, TCEANC2, HEY1, GRAP2, GPR174, CEP78
